Paper: PMC12612109
Gene lists read by software from the paper's tables and supplementary files (Rummagene). Names were converted to human gene symbols, whatever the organism studied; row order is not kept.

Column: 42003_2025_8920_MOESM1_ESM.pdf-10-DBT
Genes (14): ABCB9, CCAR2, CCNK, CPN2, GRIN2A, HYOU1, IGSF8, INSRR, MLLT1, PGM2, RNF10, TLR5, USP18, USP4
